Paper: PMC4163438
Source: Rummagene, which extracts columns of genes from supplementary tables. Genes are given as human symbols even where the study used another organism, and not in the table's order.

Column: BMRI2014-438459.nxml--Fraction_number
Caption: thirteen peptides fractions. For each fraction, peptides content and ACE inhibitory activity were determined (**Table 1**)  Peptides concentration and IC50 value of peptides inhibitory activity fractions obtained after separation on DEAE-celluloseF1F2F3F4F5F6F7F8F9F10F11F12F13
Genes (10): F12, F5, F10, ATP5PF, F11, F7, F9, F2, F3, F8
